Gene lists read by software from the paper's tables and supplementary files (Rummagene). Names were converted to human gene symbols, whatever the organism studied; row order is not kept.

Genes (38): ORAI2, GABARAP, SLC35A2, ZC2HC1A, GNPDA1, CLK3, APIP, ELK3, B4GALT3, KIF3C, DBNDD1, MED13, EID1, CLSTN1, KAT8, MT-ND1, TOR1AIP1, NFKB2, SF3A1, ZBED1, IL1R1, ASXL2, ZDHHC13, DAGLB, GRB2, ARL8B, SYNRG, ORC4, CEP70, TRIM4, LEPROT, UPRT, SAP30BP, ALKBH7, PSMC1, LHFPL2, CLCN5, ZNF407
Column: pnas.2403331121.sapp.pdf-151-NEK1

Genes (39): AGBL5, TTLL4, ZBED5, SORL1, DNAJC16, HMGCL, TAF11, PLXNB2, ATP6V0E1, ZNFX1, PAN3, MECP2, TERF2IP, COPB1, FBXO46, POLB, ZXDA, CAMLG, EPB41L2, SEMA4B, KAT5, FAT1, GTF3C3, NAPEPLD, ZNF573, PSENEN, H3-3B, SLC30A6, EXOC5, TAF1, ARID2, AFF4, RBBP6, CDK2, WDR17, CPPED1, HIGD2A, APLP2, AP5B1
Column: pnas.2403331121.sapp.pdf-152-COX7A2L

Genes (36): MRPL44, HTT, PHLDB1, HAUS3, SYNM, TOX4, MPDZ, OXA1L, DYNC2LI1, ANKMY2, MINK1, GUCY1B1, PANK3, TFDP2, HMBOX1, TP53INP1, PTPRR, ZNF740, RAB11FIP1, RBM47, CD36, BLCAP, ZNF821, ZNF93, KCTD21, ZBTB22, OCEL1, RNPC3, TMEM64, METTL15, ASH1L, CDC27, TJP1, PCLAF, ZSCAN18, SDHC
Column: pnas.2403331121.sapp.pdf-153-ETNK2

Genes (37): KANSL1, GMEB1, HTATSF1, NSG1, TMEM80, ABRAXAS2, RAD54L2, INPPL1, FNIP2, CMTM6, TWF1, CRAMP1, TYW3, ZNF33A, PPWD1, TBC1D22B, LAMP2, ECHDC2, CUL7, MT-ND4, RAG1, RAB18, GID4, ZC3H13, TRAPPC2, SLC35A5, APC2, TCAF1, DENND6A, ZNF143, ROCK1, ATP5PO, WAC, ZFY, BNIP2, PNMA8A, PTTG1
Column: pnas.2403331121.sapp.pdf-154-PGBD2

Genes (38): NCBP3, CHD2, NAT1, SNX14, ZKSCAN3, STK17A, CREB1, SYNJ2BP, RAB11FIP4, VPS4B, HIP1R, GPBP1L1, RFFL, KTN1, ZMYM4, SLC10A3, VPS72, ALAS1, DAZAP2, GCC1, PEX11B, CAND2, FBLN1, TSC22D2, ANXA5, RANBP9, PAIP1, SHOC2, NAP1L1, SRRM4, DCPH1, MT-ND4L, MASTL, LGALS8, CRTC3, HELQ, MOCS2, CCDC149
Column: pnas.2403331121.sapp.pdf-155-EIF4E3

Genes (38): MPHOSPH8, EXD3, DERA, KANSL3, BCLAF3, WDR19, RRAGB, WDR20, TMEM41B, DCAF16, MXRA7, MED16, CEP85, SLC25A4, H3-3A, BTN3A1, INAVA, IBTK, BROX, TSC22D4, CAPZA1, ATP6V1F, TMF1, ZNF71, BRF2, ENPP5, NCEH1, TBC1D15, SDHD, KLF7, TNFRSF10A, MAP4K4, ZNF292, IRAK2, PPP4R2, OXR1, NIPSNAP3A, FHIP1B
Column: pnas.2403331121.sapp.pdf-156-PLCD3

Genes (39): CDIPT, CNTFR, GXYLT1, MAP1LC3B, GPR107, APBA3, TMEM18, RNF20, FN3K, GOLGA4, SNRNP35, ZNF862, RIMS1, USP35, DPY19L2, ADD1, ZNF16, AP5S1, SSX3, TTC1, CLASP1, TRNAU1AP, RELCH, CLPTM1, DIPK2A, PELI1, TAF4, CENPC, BCAM, TMEM94, PPFIBP2, DCUN1D1, KREMEN1, BTF3L4, NEDD4, MED13L, DCAF6, BRWD3, DYRK1A
Column: pnas.2403331121.sapp.pdf-157-STK11IP

Genes (38): VPS45, UBXN11, BAHD1, AOC1, RNASEL, JRK, LRRK2, PLSCR1, FERMT2, PSMB6, P3H1, SERINC3, PUM2, PPP1R26, BASP1, IFI35, RALGAPB, IFNLR1, ZFYVE19, SIN3B, RALA, VPS11, GALNT11, CACUL1, CTNNB1, PLEKHO1, F8A1, KGD4, TEX30, ZNF30, ATXN3, ACVR2B, MOB1A, DOK6, BTN3A2, RNF213, ATOSB, NFU1
Column: pnas.2403331121.sapp.pdf-158-CTB-89H12_4

Genes (37): RAB12, POLR2A, CCNT1, ITM2C, MRTFA, SLC25A36, GET4, DENND4C, FAM177A1, PAFAH1B1, ZBED8L, LYST, C2orf68, CNNM3, HAPLN3, PDHB, ELMOD1, ZNF85, ACP2, PLOD2, FLOT1, TMED8, ADCY6, AP1S2, MUL1, VRK3, EXOC1, ZNF219, ELMOD2, SNX11, SGSM1, DVL3, NPAT, FAM13A, DCAF12L2, ZNF212, SDHA
Column: pnas.2403331121.sapp.pdf-159-SPAG9

Genes (38): ATF7IP, JMJD6, FAM151B, CAMKMT, SLC9D1, ZNF181, TP53BP1, DECR1, MAN1A2, APP, RHOB, ZNF136, SLC16A10, TLCD5, ACYP1, NSUN4, OGT, RNFT1, PARP12, ELMOD3, RDX, MPHOSPH9, CHD8, PIAS3, ZNF24, ZNF449, CTTNBP2NL, PPOX, GDI1, RTCA, USP46, MKRN3, CNP, ZSWIM5, GRB14, ZNF28, MTURN, DENND11
Column: pnas.2403331121.sapp.pdf-160-DYNC1I2

Genes (39): CHMP4C, NDUFS2, NUDT2, NOSIP, ADIPOR2, IFITM3, CPOX, STEEP1, PLCG1, CHMP2B, PCGF2, ZC3H11A, ATP7B, MAFG, LRRC1, SECISBP2, SUPT7L, AURKA, LTN1, RAVER2, TMBIM6, NEURL4, HERC4, PPP4R1, MAPRE3, MICU1, RTL8C, INO80D, KIF3B, PYROXD2, PACC1, PPIG, EIF1AD, SPESP1, FNBP1, CPLANE1, MED23, FAM193B, UBL7
Column: pnas.2403331121.sapp.pdf-161-MAP2K7

Genes (38): SEC22A, POFUT3, PCGF3, MTERF2, NIT1, PARD6G, FBXO9, PDCD4, TRHDE, IK, AGA, TK2, POLR3F, CSTB, APPBP2, BEX3, DNAJC1, PHTF1, SCN9A, CDKAL1, SYNE1, SEMA4C, HYCC2, SUCLA2, ATG2A, GON7, SIX2, ARHGEF5, KDM4A, CBX7, CRISPLD2, ESS2, BNIP3L, ELAVL2, TRAK2, C18orf21, SRPRA, VMA12
Column: pnas.2403331121.sapp.pdf-162-USP47

Genes (37): MSANTD3, GABARAPL2, TNRC18, EID2, DENND5A, TOPORS, PACS1, KEAP1, SGPP1, PRMT2, ZSWIM3, BLZF1, SPAST, TAP1, EPS8L2, ACTR6, CTNND1, SNW1, NDEL1, ISCU, MCOLN1, BCL2L2, BOD1L1, CRIM1, FRA10AC1, RGL3, CYB5R4, SPTAN1, AP1G1, XPR1, USP9Y, MAP3K1, C15orf40, NIN, PPP1R3D, PPFIBP1, PPP2R5C
Column: pnas.2403331121.sapp.pdf-163-OFD1

Genes (37): ADIPOR1, PRUNE1, FBXW11, AKR1C1, POLR3A, CCDC93, MAP9, NBAS, RAD17, PHF13, BLVRA, POLK, TFPI, FBXO16, CD46, EPG5, GATAD2B, AP4M1, MGST3, ZNF362, NDUFA1, MT-ND2, IL11RA, CDAN1, CFAP298, AMOTL1, LUZP1, VIRMA, CYSTM1, FLOT2, PDCL, NDUFB5, CTR9, SPIN1, FKBP9, TADA2B, ALKBH1
Column: pnas.2403331121.sapp.pdf-164-GNPTG

Genes (38): DNM1, PXDC1, HAPSTR1, CHMP5, GOLPH3L, TPK1, KDM3A, ARHGEF6, ABL2, RPUSD4, SLC19A2, EDC4, SUMF1, ATXN2L, RBM41, SEC14L1, BAZ2B, KIF21A, NKIRAS2, H2BC12, HHAT, XRN2, TRIP6, POLR1D, OSTM1, ZKSCAN2, CDC50A, NDUFAF7, PROSER3, FOCAD, ZNF738, ZBTB26, LSM14B, THYN1, CC2D1A, ANKRD50, EPHA1, TMED4
Column: pnas.2403331121.sapp.pdf-165-FGFR1OP2

Genes (36): CNN2, MTRF1, CAP2, FRK, WDR48, NAT14, HIBCH, FOXO3, ZDHHC4, KDM5C, KDM2A, ERBB3, ZNF234, PLEKHG2, EPCAM, TTC9C, ZNF653, ANKRD6, TPGS1, AGBL3, ISY1, ZYX, GPANK1, TCF12, ZNF468, RAB31, SETDB1, AKAP13, PRKCI, CRK, WWC2, WBP11, KLF11, PEX14, AMMECR1, CLDN1
Column: pnas.2403331121.sapp.pdf-166-YWHAH

Genes (38): CFAP36, YIPF6, TMEM161B, HDAC5, USP6NL, ALG2, HSF2, HOOK1, STX4, FAM221A, IER3IP1, NSMCE3, ZNF197, IFT22, ARHGEF35, SAT2, CC2D1B, TBC1D25, AFDN, EIF3F, BACH1, COPG2, RC3H2, PPP1CB, MEX3D, M6PR, CACFD1, DDX17, ERCC3, PANX1, HLA-E, TMLHE, PNPLA8, EXD2, PLA2G6, OSER1, PLD3, VAMP2
Column: pnas.2403331121.sapp.pdf-167-C5orf45

Genes (37): SCYL2, HENMT1, MYL12B, MT-ATP6, ARID5B, VCX3B, ZNF883, CHST12, KIF13B, TMEM67, SLC71A1, ARMCX6, MTMR2, EVI5, GPC1, AMN1, PHF3, RDH14, BPNT1, CTH, ZDHHC12, ZNF518B, PPM1H, TBC1D7, FBXO34, ZCCHC8, SNAP91, SMIM14, LYSMD3, PRSS8, KIAA1191, LETMD1, TBC1D13, USP48, CAPZA2, TCEAL8, ZNF418
Column: pnas.2403331121.sapp.pdf-168-PTAR1

Genes (36): MOB1B, TMSB4X, TDP2, VAMP1, METTL14, ZNF792, ZFAND6, WDR26, DEPDC5, STXBP5, ANO6, PRKCE, ZNF559, PDIK1L, DISP1, KBTBD3, AGO2, ZNF784, ZNF704, MUS81, NOP53, AKR1C2, SLC38A7, NAPG, FBXO11, LRP10, MYL12A, ARHGAP19, FCGRT, RHOC, MTHFSD, NDUFS3, ZNF311, SYPL1, BICD2, NCSTN
Column: pnas.2403331121.sapp.pdf-169-FBXO7

Genes (35): MAP4K3, CCNC, WDR11, PLIN3, WIPF2, CHST10, GOSR1, PRDM4, ZNF350, ATP6V0A1, TRAF6, CEP85L, P3H2, ZNF354C, SLC44A1, GPAT4, TJP3, ZDHHC20, SCG3, NRDE2, SYS1, MSL1, UBE3C, TMEM184B, JKAMP, ZNF277, CCHCR1, OGFRL1, C1D, MAPK3, GOLGA2, PHACTR4, TSNARE1, WASF2, ASXL1
Column: pnas.2403331121.sapp.pdf-170-CPD

Genes (34): SLC35E2B, NACC2, BAK1, COL5A2, ATP6AP1, GGA3, TRIP11, TYW5, SPATA2, SAMD4A, INTS6L, MAPKBP1, SBK1, SMPDL3A, GPATCH2L, TEFM, FKBP14, RPS6KA6, UBN2, TLN1, SLC25A3, TPST1, MTHFR, UMAD1, DNALI1, NRIP1, CTSL, PRKD3, ZNHIT3, STK39, ZNF251, DMPK, ZBTB41, ZXDB
Column: pnas.2403331121.sapp.pdf-171-ZNF775

Genes (35): AKAP5, FST, PPP1R11, FKRP, SEMA4D, KLHL15, EIF4B, HP1BP3, TBCC, RTN4, UBR2, GPKOW, ARMC5, PRTFDC1, GABRB2, ZNF165, WDR6, GJC1, CREBL2, EFNA4, CYLD, PRAC1, ZDHHC18, IQCE, KLHL27, LEMD3, TMEM81, REEP3, ZNF776, TARBP2, FZD5, AVL9, MAST3, CCP110, PHF8
Column: pnas.2403331121.sapp.pdf-172-CALD1

Genes (38): NUBP1, NBPF12, ATAT1, NEO1, NDUFB9, ACAD8, PJA2, RASA1, CLN5, PITPNC1, APOBEC3F, MOSMO, CCDC66, STX16, NME4, CFAP44, ATXN7L1, TRIM38, ZNF396, PCDH7, YBEY, TOB2, ZNF599, RBPMS, DUSP1, ERCC6, ZNF10, BRPF3, FXR2, UBE2Z, UQCRC1, PPP1R12C, BBS10, ELF1, TMEM168, RAP1A, EHD1, PLCD1
Column: pnas.2403331121.sapp.pdf-173-GLRB

Genes (37): MINPP1, KCNN2, ZSCAN29, UBTD1, USP21, AP3B1, TUSC2, LMAN2L, DNAJB14, MAST4, NARF, EXOC2, TDRD7, SLC38A6, LTA4H, ZSCAN16, MEX3B, RAD21, TNNT1, BRD3, NBEAL1, CATSPER2, RAB3GAP1, PTEN, PPP6R3, TAGLN, NUMA1, ATF6B, MAN2B1, TTC6, FOXN3, ARID4B, HIF1A, MT-CYB, HERC6, BTBD8, TMEM60
Column: pnas.2403331121.sapp.pdf-174-STMN1

Genes (35): SLC8B1, TRAPPC6B, SHC2, ZBTB7B, KMT2E, RNF5, ABHD4, TBKBP1, CEP162, MINDY1, ATG5, SUSD1, HDAC8, EPPK1, ITPKB, XRCC1, CNKSR1, GBE1, STAG3, GPATCH8, DPY30, TM2D1, ZNF780A, TTC9, FAM219B, TMEM219, MYO1E, TRIM5, MTMR11, GID8, ZNF570, CEP89, INKA2, ACCS, RNF11
Column: pnas.2403331121.sapp.pdf-175-TMSB15B

Genes (36): EIF3A, TMEM43, DENND4A, TRIP10, BTBD9, MAP3K4, SH3BGRL, PBLD, TAOK1, TRIM52, BAG3, PRKAR2A, FAM161B, DMTN, ZBED8, CHMP1B, YIPF4, ZKSCAN4, MINDY2, ZNF644, SPMIP4, GOLGA8B, TBK1, N4BP2L2, MTMR10, SLC60A2, CASP2, ATF7, SLC17A5, ALCAM, KLF13, DNAJB6, ACTR10, OTUD5, GPRC5C, BKGD
Column: pnas.2403331121.sapp.pdf-176-MEGF9

Genes (36): FKBPL, PRSS12, CCDC43, CHD6, HMGXB4, SNX7, ACACB, DCTN4, IMMP2L, CEMIP2, TMEM101, GTF2B, ATF7IP2, HECTD4, WASF1, ETV7, NFATC2IP, FAM53C, MMGT1, RNF139, NCBP3, IL17RA, BMPR1A, MT-ATP8, HDAC7, CRLF3, IFT52, PPM1D, PLEKHB1, BRD3OS, USP42, ZNF112, MAPK7, ABI1, ACO1, RAPH1
Column: pnas.2403331121.sapp.pdf-177-HSDL1

Genes (37): LUC7L3, MAPK14, CHIC2, ERCC5, TLK2, PHYH, SPTY2D1, CRISPLD1, HEXIM2, ASAH2B, FBXL12, CHKA, GSDMB, ANKZF1, CBL, DDX39B, NEK4, SLC41A3, CLCN3, MED7, TRMO, EEIG1, CCDC127, CADM4, SMARCAD1, FMO4, SENP5, MVP, MADD, INSIG2, GNB5, MYL6, CCDC22, FBXO27, TENM2, MOB3C, BCAS3
Column: pnas.2403331121.sapp.pdf-178-CEP97

Genes (36): NXF2, OTUB2, STAM2, SVEP1, MANBA, NR2C2, RAP2B, PNPLA2, TTLL7, PCDHA10, RNF38, MRTFB, LIN7B, RNF19A, ATP6V1E1, PIP5K1C, DUSP3, LPP, ZNF491, GRIPAP1, CERT1, TAF8, POLL, MRAS, BCAP29, GOLGA7, REEP2, WDR45, PURB, FCHO2, C19orf12, VPS37B, GPR37, ODAD2, DVL2, TANC2
Column: pnas.2403331121.sapp.pdf-179-SUZ12

Genes (36): TSPAN6, KIDINS220, WSB1, SNX21, ZNF549, MACROH2A2, TRAF3IP2, RBFOX2, RCAN3, SRSF12, DNAL4, KIFAP3, PAK6, CDS1, ATXN7L3, ARHGEF40, FAM199X, SPPL2A, ZNF205, SMAD4, NPEPPS, CAMSAP3, SLC4A1AP, RIPK2, MYO7A, DNAI3, CPEB3, TTC33, GAPVD1, AKAP10, PSEN1, RALGPS2, TGFBR1, NOSTRIN, BBS4, SLC35E2B
Column: pnas.2403331121.sapp.pdf-180-TPTE

Genes (37): PCNX1, ISCA2, DNAJB1, TMEM8B, GSTT1, IGSF11, DZANK1, SOX13, LCMT1, PGK1, IGF2R, SOX15, TIA1, ST13, MSN, HMG20A, AASS, C14orf93, RNF145, PHLDA3, UQCRB, STX7, ARL13B, RAB19, CLCN4, ERBB2, ZNF780B, ZNF229, CCDC9, PLEKHG6, PCTP, BCL9, GALNT8, EIF4A2, ZC4H2, MED20, TMUB2
Column: pnas.2403331121.sapp.pdf-181-SYT17

Genes (35): RALBP1, TBC1D8B, PLXNA3, NOTCH3, DAAM1, CEP41, DCAF8, KIFBP, ULK1, WASHC4, RBP7, TAF9B, FHDC1, PAPLN, PLCL2, RBM7, MED6, TULP3, TMEM170A, FOXP2, UBE3B, HRNR, PRCP, ACSS1, PHLDB3, TMEM98, ZFYVE26, OAZ2, GRIK4, NCK2, PPM1K, PPP2R3C, TTC28, SNX1, TMEM63A
Column: pnas.2403331121.sapp.pdf-182-TECPR2

Genes (36): ZNF714, PRRG4, KLHL7, CASD1, TBC1D12, DEDD, GMPR2, MXD1, GNAI1, ITFG1, PLA2G15, UBXN1, RSBN1, ABHD14A, OR51B4, CFL2, SNX9, XIAP, NKX2-8, NCKAP5L, CNTN4, AIP, MT-ND5, CDC14B, POGZ, C19orf44, RBKS, FAS, TPBG, OGA, ACSL6, PRRG1, PTPDC1, NOL4L, MOV10, PHIP
Column: pnas.2403331121.sapp.pdf-183-RP1-283E3_4

Genes (37): INTU, RNF214, FBXO21, STK36, HINFP, MAGED1, TCF4, FOSL2, ARMC7, KLHL3, UBE2B, L3MBTL1, LAPTM4A, ARHGAP39, MICAL1, OSMR, MAGED2, GLB1, THUMPD1, CNTNAP1, SENP7, TMEM245, DYNC1LI2, IFIT5, BBS2, STOM, IFT88, ZKSCAN8, SMARCC2, ENPP4, IST1, C2orf69, SQSTM1, BLTP3B, CASC3, BFAR, CDC23
Column: pnas.2403331121.sapp.pdf-184-LUC7L

Genes (38): DPCD, FKTN, NAP1L3, SERTAD3, MAPK6, SFMBT1, C3orf62, KLHL24, CCSER2, KLHDC10, ATG13, TGFBR3, GNPTAB, BIN3, KCNA6, LGR5, RXRB, JRKL, SLC40A1, GLMN, ANKRD9, DDAH2, DOCK11, NECAP2, GPRIN2, MARK1, MIGA1, PIGB, ENTREP3, BCHE, PBX2, GRAMD1A, LANCL3, SPINDOC, CREBRF, PLCB1, FNBP4, USPL1
Column: pnas.2403331121.sapp.pdf-185-SMOX

Genes (35): AJUBA, ATL2, HOXB7, IFTAP, WHR1, HERPUD2, ST3GAL1, CCDC77, CEP57, LIAT1, AKTIP, ANKRD12, DYRK1B, PPP1R12A, ZNF286A, SDR42E1, PROS1, ASPM, KDM5A, PRKAB2, HAS3, ZNF426, ENO2, ACP6, ZNF281, WDR72, COIL, TRMT1L, PTGR1, SLC52A1, HDX, TINCR, MYEF2, PIP4K2C, PRR15
Column: pnas.2403331121.sapp.pdf-186-TMSB4Y

Genes (35): UHMK1, PHF1, CLASP2, FCHSD2, PJA1, GPATCH3, AP5M1, CTSB, GCC2, PLEKHA1, CCNDBP1, APLF, AHDC1, CHM, L3MBTL3, SLC11A2, MFSD6L, STK38, KPNA6, PNRC1, GJA1, KAT6B, TMEM41A, NME5, DPYD, ATF2, H2AC25, CHRNB1, MBP, ZNF45, TMEM59, SESN2, C12orf56, MAN2A1, TBCK
Column: pnas.2403331121.sapp.pdf-187-TPRG1L

Genes (37): ADGRV1, SLC12A6, ANKRD13C, SETD5, PXYLP1, BRD8, HOXB6, DQX1, TP53INP2, CLCN6, FAM227B, NBR1, FBXL19, LATS1, PIK3CA, SMPD1, MOSPD2, CCDC71L, LYPD6, MIER3, CLN8, EFCAB7, PCDHA13, NCOA7, TMEM170B, PRPSAP1, SH3BGRL2, HDAC6, KBTBD2, TRIM23, LTBP1, STXBP3, STK4, TTC14, ZNF175, YIPF3, MTM1
Column: pnas.2403331121.sapp.pdf-188-NEK2

Genes (34): PHETA1, IL18BP, FUT4, EIF1B, RICTOR, ACVR1, CDKN1A, MOB2, CRY2, ZNF254, DCDC2, ZNF772, PPIL4, MT-ND6, TUFT1, PAF1, MOXD1, SOS1, NAA30, ZNF268, MTF2, CNEP1R1, ZNF615, ZNF524, GRN, CADM1, SIRT1, STAG2, SLC22A15, SC5D, ZDBF2, VHL, SACK1B, ZNF226
Column: pnas.2403331121.sapp.pdf-189-ZNF629

Genes (36): SHCBP1, PDGFC, IL6ST, DNA2, ANO9, RNF111, KDM5D, LRRC37B, IFT43, DUSP11, USP30, COQ10A, RBM22, NECAP1, DENND1B, MED28, ATE1, PRAME, FGD6, PLAGL1, MALT1, ZNF436, KCTD20, GPM6A, ADAT3, RABGAP1L, DLG4, PALM, CCNL2, FBXL3, KMT5C, ATP6V1D, FAM227A, SPTBN1, CCNT2, OSCP1
Column: pnas.2403331121.sapp.pdf-190-AFTPH

Genes (36): PIP5KL1, DCAF15, SLF2, CFAP251, PPP1R13L, MARK4, CTC1, MGAT4C, EPC2, EGLN2, ZNF561, XRN1, ZNF844, IRGQ, HADHB, RTN2, FBXL2, TRAM1L1, MIEF2, IRF6, PIGC, FIGN, PIAS4, DNAJC27, SRGAP1, NR3C2, GYG2, ZNF280B, CHST7, ZNF266, BTBD10, SIGIRR, RUBCN, KLHL20, SNRK, MKRN1
Column: pnas.2403331121.sapp.pdf-191-GBAS

Genes (34): MAP3K2, ITM2B, RAB23, MAT2B, ASB7, IL1RAP, PIKFYVE, GAB1, MED12L, SCAPER, PEX2, MYPOP, MORC3, MORN2, PCDH18, ACAA2, CCDC120, OVOL2, H3C4, TMCC2, ZNF233, STPG1, RCE1, NEK3, DNAJC18, SARAF, ESRP1, TVP23B, PMF1, RRAGC, SDHAF2, CCDC88B, STK3, CASP6
Column: pnas.2403331121.sapp.pdf-192-PLEKHA5

Genes (36): GNS, NFKBIL1, CLIP4, PPP1R18, PCDH20, LCORL, PTPRK, METTL4, RB1, FNIP1, NHLRC3, DCTN2, IP6K1, CNPY4, RTN3, ENTPD4, ANKAR, ETHE1, ITPRID2, LYSMD1, EOGT, N4BP1, PPP1R15A, PCYOX1, SNPH, LYPLA2, BMF, HCFC2, RAB2B, BTBD3, ITSN2, NR1H2, ZNF471, SYP, SBF2, MED17
Column: pnas.2403331121.sapp.pdf-193-ATP6V1C1

Genes (34): CELF3, PLEKHA8, ZNF260, SOS2, GPR35, PLD2, ZNF200, YPEL5, TEC, ERO1B, NEU1, BDH2, LRP1B, RASSF8, MT-ND3, GTPBP2, PLIN2, ZNF189, MED25, CASP7, ARMCX3, RCOR3, CMTR2, TLE1, GOLGA1, MVB12B, TGOLN2, B3GLCT, EFCAB6, WBP4, SLC25A14, CSNK1G1, FAM76B, ERBB4
Column: pnas.2403331121.sapp.pdf-194-PCDHB15

Genes (34): DSTYK, ACVR1B, CCDC157, KLHDC7A, GRAMD2B, ZNF699, CARD8, FAM171A2, CDH7, FAAH2, CASP10, RIT1, CLDND1, DNASE1L2, SNAPC1, SACK1G, ZFP37, PLEKHM1, NIPA1, ZFP3, GPRASP2, IFT140, SEMA6C, EZH1, HGSNAT, ATG9A, ATXN7L3B, AOC3, TES, CC2D2A, CCNB3, PINK1, DENND3, BTD
Column: pnas.2403331121.sapp.pdf-195-ABHD8

Genes (35): EZHIP, PPP2CB, RETSAT, TMEM185A, KIZ, RAB3B, ZNF211, NPHP3, SWT1, MEAF6, NPTN, PTPN20, SHTN1, ZNF836, PGPEP1, ADA, PRSS16, SORBS2, FCHSD1, ATG16L1, APH1B, RAB27B, REPS2, UBAP1, SPRYD3, EFR3A, ZFHX4, KALRN, TMEM79, CYP2C8, NSMCE2, CYTH2, SH3BP5L, HNRNPH2, KSR1
Column: pnas.2403331121.sapp.pdf-196-SEPP1

Genes (32): DMAC2, ZCCHC3, ACVR2A, KIAA0040, EPOR, REV3L, ZNF182, MPZL3, ZNF654, STAT4, SNX33, PRX, LMO7, DZIP1L, IFIH1, HOXC9, UNC5C, PCDH11X, NRXN1, ZRANB1, MARF1, GIGYF1, PTK7, SUGT1, MARCKS, ANKRA2, SLC12A4, PPP2R5B, KLHDC3, SLITRK5, NRAS, PLXDC2
Column: pnas.2403331121.sapp.pdf-197-DCUN1D3

Genes (34): PPM1L, FSCN1, PCDHGA6, FUCA1, KCTD2, BTG3, CYB561D1, ABCD4, TCEAL9, PPP1R15B, CCDC126, MED31, ADA2, PARP4, NBEA, ERC1, AOC2, TRIM17, GRIP1, GCA, SNX24, RETREG3, DST, CD37, TAFA2, RIC3, HSPA8, USP28, TSG101, PCDHA1, CDC34, PCCA, ACHE, RIC1
Column: pnas.2403331121.sapp.pdf-198-DAPK3

Genes (35): USP53, TEAD3, ZNF713, POFUT4, TCAP, TTC21A, SGF29, OGDHL, BIRC2, SVOP, LARP6, HSPA1B, DCLK2, PHF11, DENND5B, MAP3K9, UGT3A1, ADGRL2, TNKS2, VPS33A, PPARA, WASHC2C, MFAP3, DRAM1, SPAG7, HSPA1A, NRN1, ARL6IP6, RFX1, UHRF2, HECA, TTBK2, YAP1, MLKL, RSPRY1
Column: pnas.2403331121.sapp.pdf-199-hsa-mir-1199

Genes (35): SYF2, WBP2, TAF5, ZNF235, DMAP1, ATP6V1B2, GLMP, LAMB2, GTF2IRD1, EFHD1, CCDC80, DUSP18, TRIP4, SLC26A11, NECTIN3, GLB1L, STOX1, CCDC136, CXXC4, STAG1, NIPAL1, ZNF610, KCND2, ZNF227, ZSWIM4, HSD17B11, ZBTB34, CEP170, NDN, GLI3, FRMD4A, TMEM86A, PCDHGA7, UBXN7, CCNG2
Column: pnas.2403331121.sapp.pdf-200-KIAA1109

Genes (36): NPR2, WEE1, ZNF677, MANEA, F2R, HS1BP3, SERPINH1, ZBTB5, DOCK3, ZBTB38, C10orf88, HEXIM1, SHOX2, AK3, ZNF827, TNFRSF10B, ARHGAP42, MERTK, KIF13A, MECOM, IKZF2, CAPRIN2, ASAH2, GAS2, DMRTA1, CDS2, CNTN1, WDPCP, SHLD1, ETNK1, CIRSR, ZNF185, H3C6, SYPL2, JMJD1C, SNN
Column: pnas.2403331121.sapp.pdf-201-SLC25A21

Genes (32): ZNF532, RAB11FIP5, ABCB7, ARMC8, ZFC3H1, PSMD5, STRADB, PSPN, COL6A1, MED21, TTC32, PNPLA6, PTCH2, LZTFL1, EID2B, WDR31, SPOPL, OCIAD2, CLTRN, SPACA6, PEX11A, PPP3CB, HLA-DMB, RBM48, MYLIP, MATCAP2, PDPR, LITAF, NAGPA, FGD4, ZNF711, ATP11B
Column: pnas.2403331121.sapp.pdf-202-CD109

Genes (35): MIER2, BMAL2, ASGR1, CXADR, NLGN4Y, ARHGAP28, NR6A1, PTPN14, FBXO8, DNAAF9, HDAC11, ADM5, TTC31, MEF2C, SCRN1, FNDC3A, TMEM121B, C1orf115, BRWD1, RSRP1, SGK3, ZNF493, TNS1, SLC16A7, MYOF, SOSTDC1, COL1A1, CCDC50, TBC1D20, C5orf58, GSDME, ATXN1L, MX1, ANXA2R, IGBP1
Column: pnas.2403331121.sapp.pdf-203-MTMR3

Genes (33): NEK11, RABGAP1, WDR47, LRP1, ZFYVE1, KCTD7, HIC2, PCDHA4, CARNS1, GKAP1, NLGN3, MTMR9, ATP10D, VASH1, INPP1, LRRC3, GALM, AHCYL2, CRTC2, FAM13C, ZBTB44, CCPG1, HOXB5, ZFTA, HIPK3, ADAM8, VPS37D, WHRN, RETREG2, SLC44A3, CYTH1, ARRDC3, CFAP43
Column: pnas.2403331121.sapp.pdf-204-CLN3

Genes (35): TRIM2, FRMD5, PARP8, PCDH19, ZBTB4, TEX9, MOSPD3, BTN2A2, PALLD, ZSCAN9, TPPP, FAM217B, QKI, SYNJ1, OTUD4, CHST11, SLC35D2, ACKR2, RBMS2, STAT2, HSPA1L, MAGEA10, ATXN1, DICER1, GCNA, SPATA6, TRIM6, VAT1, TCEAL1, RGS17, KIAA1217, SNCA, IRF7, GALNT4, NAALAD2
Column: pnas.2403331121.sapp.pdf-205-OCLN

Genes (32): SVBP, LRRC31, SPRYD4, SERINC1, C12orf76, TBC1D9, MSRB3, TIMP2, SLC16A4, THG1L, SLC25A24, TP53I3, NRTN, GINM1, PLEKHM3, WNT9A, PHLPP2, DPYSL5, HCN3, C15orf62, ITGB4, EEIG2, CEP120, IFFO1, SPATA7, GDPD1, HBP1, GSN, CLK1, FBXL20, BBS9, NEK7
Column: pnas.2403331121.sapp.pdf-206-VLDLR

Genes (34): ACBD5, LATS2, ZNF581, PDZD2, SAGE1, YOD1, CERCAM, ADAMTS1, PCDHA2, PATJ, ATG14, TSC1, ODF2L, LRFN5, PARP14, TMEM234, CPNE8, NUAK1, RB1CC1, RPS6KA3, SLC67A2, LRRC43, ZNF594, EFNB3, TESK2, CUBN, PMM1, OTUD1, PDLIM3, SLC22A17, FKBP11, C5orf15, ARHGAP42, TRIM21
Column: pnas.2403331121.sapp.pdf-207-CCDC117

Genes (36): PCDHB11, MNS1, ADGRD1, PCDHA8, ACTRT3, NOVA1, SYN1, MX2, NLRC4, PARP11, PAM, ARHGAP12, TTN, PLEKHA2, TMEM38B, TFAP2E, SLC4A3, LIX1L, CTSV, EPDR1, GCNT2, ASTN1, RECK, GARRE1, GNE, TBCEL, TPP1, ABRAXAS1, SALL2, IGFBPL1, IL13RA2, TLE4, EDIL3, FBLN7, SDCBP, KLF12
Column: pnas.2403331121.sapp.pdf-208-WWTR1

Genes (35): BICC1, DDHD2, LURAP1L, STARD9, RAPGEF2, CA2, ANKRD52, ZNF608, MFGE8, BECN2, KLC4, LIMD2, MCRIP1, H1-2, GPX3, PLAGL2, DTX3, SLC9A2, KAT2B, HYDIN, BTN3A3, FUT2, ERAP2, S100PBP, JUND, MAP3K3, TNRC6A, RAP2C, SLC46A3, JAZF1, LRRC27, UBE4B, ITGA5, BSDC1, KRABD2
Column: pnas.2403331121.sapp.pdf-209-ZNF528

Genes (34): MKRN2OS, RHEBL1, CDC37L1, CCDC102A, FAM161A, POGLUT2, MGMT, PTN, ANKRD46, ST3GAL2, CCDC39, MAN1A1, DYRK3, BRSK1, FRMD6, MMP14, ZNF19, PGBD1, TJAP1, SRRM3, SWAP70, GOLGA8A, DEDD2, CDKN1C, RGS20, CEACAM1, TAMALIN, ARMH4, CLDN11, WLS, GABRA1, DNAH3, XCL1, CBLB
Column: pnas.2403331121.sapp.pdf-210-CAPSL

Genes (29): TCP11L1, BRINP3, HLA-C, SERPINI1, CRACD, SESTD1, CCDC88A, CPQ, ANKRD44, ASXL3, GRIK2, DDX3Y, CDC42EP3, TRAPPC14, APAF1, DOCK4, LMBR1L, SCML2, ID4, ISL2, FHIP2A, ZBED6, KLHL28, EFEMP1, PCDH9, MCC, C3orf18, KDM7A, DISC1
Column: pnas.2403331121.sapp.pdf-211-RRAGD

Genes (27): CDKN2D, PANX2, TBC1D2, ADPRH, ACY3, RAB8B, NELL2, WIPF1, RUSC2, FNDC4, SLC23A3, RNF217, COCH, C8orf58, LRRTM4, PBX1, RBM43, GGN, RIGI, LMOD1, DCP2, FAM184A, KCND1, SLC38A9, PLS1, UGT2B15, PSMB8
Column: pnas.2403331121.sapp.pdf-212-STK33

Genes (26): PCMTD1, FGF2, ARID3B, GRIA2, KLHDC8B, KHNYN, ING4, THSD1, CAVIN4, HSD17B14, FXR1, RTL5, TNFRSF14, SLC35D1, FAM229A, ABCB1, APOE, VASH2, ARID3A, TMEM44, CCN2, BRSK2, DAPK1, CCDC28A, N4BP2L1, ADCY5
Column: pnas.2403331121.sapp.pdf-213-ZNF716

Genes (28): FSTL1, ZNF345, CDH10, SAMTOR, PABPC5, CLK4, KCNT2, SNX16, EDN1, TBX19, PELI2, MBOAT1, NCBP3, LSM11, STON1, SLITRK3, PRKG2, ZBTB18, CHIC1, PROX1, SLC44A5, SKIDA1, CDKL5, CLVS2, CCDC17, DACH2, ARL4D, AAMDC
Column: pnas.2403331121.sapp.pdf-214-PALM3

Genes (27): NKIRAS1, DNAJB4, PEAR1, NRBP1, APOL2, GSPT2, CDADC1, ABTB1, NATD1, CMTM3, HS3ST1, ST6GALNAC6, SP110, VSIG8, QPCT, JUN, ZKSCAN7, LRRTM1, DRC2, CBLN2, FRMD1, TCP11L2, MAGEH1, USH1C, NAP1L2, CAV2, COL11A2
Column: pnas.2403331121.sapp.pdf-215-ENTPD3

Genes (29): RNF122, MB21D2, DTNA, FGF7, KIF5A, FBN1, RPH3AL, NTN4, SCN1B, CTDSP2, NEXMIF, IRF2, NXPH2, GIPC3, IQSEC3, SIRT4, XKR4, PPT2, RNF180, ATL1, GABARAPL1, TMTC1, COL6A2, RALYL, SPOCK3, EPHA7, ZNF385C, EVC2, COL21A1
Column: pnas.2403331121.sapp.pdf-216-ZNF33B

Genes (32): POPDC1, PLCL1, FRZB, CAV1, SPEF1, LRRC2, TMEM59L, CECR2, SLC45A2, TMEM150C, FOXO4, ST8SIA4, HLA-B, CXCR2, CLSTN3, SH3GL2, LHX9, ALDH8A1, MFAP2, APBB1, PTPRM, MYBPC2, GBGT1, LRRC66, SLC16A2, DDX60, NTNG1, ZNF843, FAM78A, HECW2, FOLR1, SLC35G2
Column: pnas.2403331121.sapp.pdf-217-TNFSF9

Genes (30): CCN1, FAT4, LRGUK, ARMCX2, CFAP65, PGM2L1, PP2D1, P4HA2, TUBA1A, RASA2, GPR161, MIA2, PREX2, IL22RA1, MSANTD1, POU3F2, TCF7L1, TCTN2, GABRG2, OTX1, CD19, SOCS1, PGAP4, RBMS1, AGPAT4, SLC8A1, XKR8, HDAC9, GARIN1A, GABRQ
Column: pnas.2403331121.sapp.pdf-218-EPHA1-AS1

Genes (31): CREB5, ILK, TLR3, YPEL1, H2BC5, PCDH10, DACH1, NEXN, TXNIP, MAP1B, ADAMTS5, CTSK, GABRE, ESR2, CCDC146, PRSS22, DUSP8, HSPB8, GBP1, CALCOCO1, DCDC1, SATB1, SPACDR, CASP4, MGAT4A, PCOLCE, CALCRL, CPEB2, H4C5, KLF8, MSS51
Column: pnas.2403331121.sapp.pdf-219-FOXD3

Genes (31): SYDE1, FHL2, NR5A2, FBLN5, IFIT3, PAK3, OAS1, MMP23B, PRDM8, NKX2-1, ADAMTSL1, CD274, MYL9, CAVIN1, SOX11, IMPG2, SHF, LGR4, LUZP2, NRG3, PBXIP1, H2AC6, GAL3ST4, OLFM3, UBXN10, MICA, GALC, GBP3, WTIP, YPEL3, GLIS3
Column: pnas.2403331121.sapp.pdf-220-FANK1

Genes (32): CIMAP3, ZNF671, FILIP1L, ATCAY, SLIT2, ECM2, TSPAN12, LVRN, CHKB, SELL, GFRA1, OPTN, CNTN5, ABCG4, NEK10, PRDM9, VGLL3, ZCCHC12, CAPN6, PCDH17, MCF2, COL24A1, DNAI7, GABRA6, ABCA1, TMEM240, DDX60L, TGFB1I1, MATN3, PWWP3B, ACTA1, COL12A1
Column: pnas.2403331121.sapp.pdf-221-EPHA5

Genes (26): DGKI, HTR1F, WNT5A, CALB1, RAPSN, PLPPR4, CSMD3, PLA2G10, NXPH1, LCA5, PABPC4L, TP53TG3D, TRIM22, B3GNT7, ADAM19, PCDHB1, SCD5, NYNRIN, CAVIN2, IFI44, FZD2, AMOTL2, PLSCR4, LASP1NB, CNTNAP5, KATNAL1
Column: pnas.2403331121.sapp.pdf-222-ANKRD1

Genes (32): DENND2C, GIMAP2, DACT1, VANGL2, FSTL5, ZNF804A, IZUMO1, CCDC82, BDNF, APOL1, AKT3, ATP10B, ENAM, TAL2, CNR1, ABCD2, RFX6, BACH2, FGF10, EFHC2, IFI27, SHFL, CAPN13, IYD, CDH18, PLPPR3, ZMYND10, NMI, UNC5D, ERICH5, NACAD, ADGRB3
Column: pnas.2403331121.sapp.pdf-223-LINC00898

Paper: PMC11295044 (part 3 of 3)
